Paper: PMC7402287
Gene lists read by software from the paper's tables and supplementary files (Rummagene). Names were converted to human gene symbols, whatever the organism studied; row order is not kept.

Column: ijms-21-04906.nxml--Type
Caption: fibrosis is demonstrated in Figure 2. Summary of MMPs and TIMPs are shown in **Table 4**  Summary of matrix metalloproteinases (MMPs)MMP-1MMP-8MMP-13MMP-2MMP-9MMP-3MMP-10MMP-11MMP-7MMP-26MMP-14MT2-MMPMMP-16MMP-17MMP-24MMP-25MMP-12MMP-19MMP-20MMP-22MMP-23MMP-28
Genes (17): MMP10 MMP12 MMP13 MMP14 MMP15 MMP16 MMP17 MMP2 MMP20 MMP23B MMP24 MMP26 MMP28 MMP3 MMP7 MMP8 MMP9
